Gene lists read by software from the paper's tables and supplementary files (Rummagene). Names were converted to human gene symbols, whatever the organism studied; row order is not kept.

Genes (1932): A2ML1 ABCB7 ABCC2 ABCD2 ABCF1 ABCG2 ABHD5 ABLIM1 ACACA ACACB ACADL ACADS ACADSB ACAN ACBD3 ACKR1 ACO2 ACOT8 ACOX1 ACR ACSL4 ACSS2 ACTB ACTC1 ACTR2 ACTR3 ACTR5 ACY1 ACYP1 ADA2 ADAM10 ADAM15 ADAM17 ADAM2 ADAM28 ADAM29 ADAM8 ADAMTS20 ADAMTS7 ADCY10 ADCY4 ADD3 ADGRF5 ADIPOQ ADIPOR2 ADK ADM ADM5 ADORA3 ADRA1A ADRA2A ADRA2B ADSL ADSS1 AFG2B AGA AGER AGRP AHCY AIF1 AIG1 AIMP1 AK5 AKAP12 AKAP13 AKR1C8 AKR1E2 ALB ALDH18A1 ALDH2 ALDOC ALG2 ALOX12 ALPK2 AMBN AMH ANAPC5 ANGPT1 ANGPT2 ANGPTL4 ANK1 ANK3 ANKRD34C ANKRD52 ANKS6 ANKZF1 ANXA4 AP1G2 AP3D1 AP3M1 AP3S2 AP4S1 APCS APEH APOBEC3F APOE APOM APP APPL1 APTX AQP1 AQP10 AQP7 AR ARAF AREG ARF4 ARG1 ARG2 ARHGAP11A ARHGAP30 ARHGEF11 ARID4A ARID4B ARL1 ARL3 ARNT2 ARPC1A ARPC2 ARPC3 ARRB2 ARRDC4 ART4 ARVCF ASAH2 ASCC2 ASCC3 ASPA ASPHD2 ASTE1 ATAD2 ATF6 ATF6B ATG9A ATM ATP2A2 ATP5F1A ATP5F1E ATP5IF1 ATP5MC1 ATP5PF ATP7A ATP7B ATP8B4 ATP9A ATRN ATXN1 ATXN10 ATXN2 AUH AURKA AURKB B2M B3GALNT1 B3GAT3 B3GNT5 BAALC BACH2 BAG6 BAK1 BAZ2A BCAR3 BCAS1 BCAS4 BCCIP BCKDHA BCKDHB BCL9 BCR BDKRB2 BEST1 BHMT BICC1 BICDL1 BIRC5 BLM BLNK BMAL1 BMP1 BMP5 BMP6 BMS1 BPHL BPI BPIFA3 BPIFB3 BRCA1 BRD2 BRPF3 BTBD1 BTBD7 BTBD9 BTG3 BTN2A2 BTRC BZW1 C10orf120 C1QA C1QB C1QTNF3 C1R C2 C3 C4A C4BPA C5 C6 C7 C8A CA11 CA3 CABIN1 CACNA1S CACNA2D1 CADM3 CALB1 CALM1 CAMK2D CAMK2G CAMKK2 CAPN10 CAPN2 CAPN7 CAPN9 CAPZA2 CAPZB CARMIL1 CASP1 CASP8 CASQ2 CASR CASS4 CAT CATSPERB CAV1 CAV2 CBR1 CCAR1 CCDC13 CCDC167 CCDC18 CCDC6 CCDC60 CCDC62 CCDC88C CCDC93 CCK CCL2 CCL21 CCL28 CCN2 CCN6 CCNA1 CCNB2 CCND2 CCNG1 CCNK CCR1 CCR2 CCR3 CCR7 CCR9 CCRL2 CCS CCT2 CCT3 CD109 CD163 CD163L1 CD180 CD247 CD34 CD40 CD47 CD55 CD5L CD70 CD74 CD81 CD84 CD86 CD8B CDC20 CDC25C CDC37 CDC42 CDC42BPB CDC45 CDCA3 CDH22 CDH23 CDH5 CDK1 CDK4 CDK5RAP2 CDKN1B CDS2 CEBPA CELA2A CEP250 CEP78 CERS2 CERS3 CERS4 CERS6 CES1 CETN3 CFAP100 CFAP43 CFH CFTR CGA CHCHD3 CHD1L CHD2 CHGA CHI3L1 CHORDC1 CHRM2 CHRM3 CHRNB2 CHTOP CHUK CIAO2A CIDEA CILP CITED1 CIZ1 CKM CKS1B CLDN10 CLDN3 CLEC5A CLIC1 CLIP1 CLK1 CLK2 CLN3 CLTA CLU CMKLR1 CNBD1 CNGA1 CNN1 CNN3 CNOT7 CNPY2 CNR1 COL10A1 COL11A2 COL12A1 COL14A1 COL17A1 COL2A1 COL4A6 COL5A1 COL5A2 COL5A3 COL6A1 COMTD1 COPA COPB2 COPS2 COPZ1 CORO1C COX17 COX4I1 COX5B COX6A1 COX6C COX7A1 COX7C COXFA4 CPEB3 CPT1A CPXM2 CRABP2 CRAT CREB3 CREB3L4 CRH CRISP1 CRISPLD1 CRK CRYAB CRYZL1 CS CSDC2 CSF3 CSPG4 CSPP1 CST3 CST7 CSTF1 CTNNA3 CTNNB1 CTSB CTSD CTSK CTSL CUL7 CUTA CWF19L1 CXCL11 CXCL12 CXCL14 CXCL2 CXCL8 CXCR1 CXCR4 CXCR6 CYB5A CYBA CYBRD1 CYP19A1 CYP1A1 CYP1A2 CYP27A1 CYP2E1 CYP2R1 CYP39A1 CYP4V2 CYP51A1 CYP7A1 DAB1 DBH DBI DBT DCAF17 DCLRE1A DCN DCPS DCT DDHD2 DDO DDOST DDR2 DDRGK1 DDT DDX18 DDX20 DDX21 DDX39B DDX4 DDX43 DDX55 DDX60 DECR1 DEF6 DEFB1 DENND10 DENND4B DEPDC5 DEPTOR DESI2 DGAT1 DGCR2 DHFR DHRS7 DHX32 DISC1 DKK3 DLAT DLD DLK2 DLL4 DLST DMBT1 DMD DMP1 DMXL2 DNAAF11 DNAH8 DNAJA4 DNAJB11 DNAJB12 DNAJC14 DNASE1L1 DNMBP DNMT1 DNMT3A DNMT3B DOK5 DOP1A DPY19L4 DPYD DRG1 DSCC1 DSG1 DTNBP1 DUOX1 DUOX2 DUOXA2 DXO DYNC1H1 DYNLT4 EAPP ECH1 ECHS1 EDARADD EDF1 EDNRA EDNRB EEA1 EEF1A1 EEF1E1 EEF1G EFHC1 EFNA1 EFNA4 EGF EGFL8 EGFR EGR1 EGR2 EHMT2 EIF2B1 EIF3E EIF4A1 EIF4A3 EIF4E EIF4E2 EIF4ENIF1 ELAVL2 ELL3 ELOVL3 ELP1 EMC9 ENAM ENG ENO2 ENO3 ENO4 ENPEP ENPP1 ENTPD1 ENTPD4 EP300 EPAS1 EPB41L1 EPHA4 EPHX1 EPHX2 EPOR EPRS1 ERH ERMP1 ERO1A ERP44 ESD ESR2 ETV6 EXOSC3 EYA4 F11R F13A1 F2 F2R F5 F8 FAAH FABP3 FABP5 FABP7 FADD FADS2 FAN1 FANCI FAS FASLG FASN FASTKD4 FBN1 FBP1 FBXL4 FBXO21 FBXO32 FBXO43 FBXO7 FBXW4 FCN1 FCRLB FDPS FDX1 FFAR1 FGF7 FGL2 FHL3 FHL5 FITM2 FKBP7 FKBPL FLAD1 FLNB FLRT3 FLT1 FMO1 FMO3 FNDC3B FOLH1 FOLR2 FOS FOXA1 FOXO1 FOXP2 FOXP3 FOXP4 FRMPD1 FRY FSCN3 FSHB FSHR FST FTCD FTH1 FTO FUNDC2 FUT1 FUT3 FXR1 FXYD3 FYCO1 FYN FZD3 FZR1 G6PC1 GADD45A GADD45G GAL GALK2 GALM GALNS GALNT1 GALNT7 GANAB GAPDH GAS2L3 GAST GATA2 GATA3 GBA1 GBP1 GBP2 GBP4 GC GCDH GCG GCM1 GDF11 GDF9 GDI2 GEM GFAP GFOD1 GFPT1 GGT5 GGTA1 GHITM GHR GHRHR GJD3 GLB1L GLRB GLRX GLUL GMPR GNA14 GNAQ GNAS GNE GNL3 GNMT GNPAT GNRHR GOLGA3 GOLGA4 GPAT4 GPC4 GPI GPNMB GPR137B GPR161 GPR26 GPR4 GPX3 GPX4 GPX5 GRAMD2A GRB10 GRB2 GRB7 GRHPR GRIK5 GRK5 GRM4 GRN GSK3B GSN GSTT1 GTF2A1 GTF2H3 GTF3C3 GTF3C4 GUCY1A1 GUCY1B1 GUCY2C H2AZ1 H3-3A HACD2 HADH HAND1 HAS1 HAUS6 HBEGF HBS1L HCAR1 HCRTR1 HDC HEATR1 HEBP1 HEBP2 HECTD1 HELLS HERC1 HHEX HJV HKDC1 HMBS HMGA1 HMGB1 HMGB2 HMX3 HNF1A HNF1B HNF4A HNF4G HNRNPAB HPCA HPCAL4 HPD HPRT1 HPS3 HPS5 HPS6 HPX HR HRH4 HS2ST1 HSD17B4 HSD17B7 HSD17B8 HSD3B1 HSP90AA1 HSP90B1 HSPA1A HSPA1L HSPA5 HSPH1 HTR1F HTR2A HTR2B HTR4 HTR7 HUWE1 HYAL2 HYAL3 IBSP IBTK ICAM1 ICAM2 ICAM3 ID4 IDE IDH1 IDH3B IER3 IFIH1 IFIT1 IFIT2 IFIT3 IFITM1 IFNAR1 IFNB1 IFNGR1 IFNGR2 IFRD1 IFT52 IGBP1 IGDCC3 IGF1 IGF1R IGF2 IGF2R IGFBP1 IGFBP2 IGFBP3 IGFBP6 IGSF1 IKBKG IL10 IL10RB IL15 IL16 IL17F IL17RB IL1A IL1B IL1RN IL27 IL2RG IL4R IL6 IL6ST ILF2 IMPACT INHA INHBA INPP5J INSIG1 INSL3 INSRR INTS6 INTS9 IPO4 IPO5 IREB2 IRF1 IRF3 IRS1 ISLR2 ISM1 ITGA2 ITGA2B ITGA5 ITGAL ITGAM ITGAV ITGB1 ITGB2 ITGB8 ITIH1 ITM2A ITM2B IVD JAG1 JAK1 JAK2 JPH1 JPH4 JPT1 JUP KAT2A KAT6B KCNA10 KCNA5 KCNAB1 KCNB1 KCNB2 KCNC2 KCND3 KCNE1 KCNJ11 KCNJ2 KCNJ3 KCNMA1 KCNN3 KCNS3 KDM1A KDM5C KDM6A KEAP1 KHNYN KIF13B KIF5B KIFAP3 KIFC1 KIFC2 KIR2DL1 KISS1R KIT KLF13 KLF14 KLF4 KLF5 KLF6 KLF8 KLHDC2 KLHDC3 KLHL25 KLHL31 KLKB1 KLRK1 KNDC1 KPNA2 KPNA3 KREMEN1 KRI1 KRT2 KYAT3 LAG3 LATS1 LCOR LDHB LDLR LEF1 LEP LEPR LGALS3 LGALS9 LHCGR LIMK2 LINGO1 LIPE LMAN1L LMAN2 LMO4 LOXL1 LPIN1 LPIN2 LPIN3 LPL LRCH2 LRIF1 LRIG2 LRIG3 LRRC2 LRRC71 LRRC8A LRRC8C LRRK2 LSG1 LSM2 LTA4H LTF LY75 LYSMD1 LYST LYZ LZTFL1 LZTS1 M6PR MACO1 MADCAM1 MAEL MAGED1 MAGEL2 MAN1A1 MAN2B2 MAN2C1 MAOB MAP2K4 MAP3K7 MAP3K9 MAPDA MAPK1 MAPK12 MAPK14 MAPK6 MAPK8 MAPKAPK5 MAPKBP1 MAPRE1 MARCHF6 MARCO MASP1 MAT1A MATN2 MC2R MC3R MC4R MC5R MCAM MCEE MCF2 MCHR1 MCM3 MCTP2 MDC1 MDFIC MDGA1 MDH1 MDH2 MDM2 MEA1 MED12 MED13L MED23 MED27 MED7 MEF2A MEF2B MELTF MEOX2 MEP1A MET METTL8 MFSD6 MGAM MGAT4C MGST1 MGST3 MICALL1 MID2 MIF MITF MKI67 MLXIP MMD MME MMP1 MMP11 MMP12 MMP13 MMP14 MMP2 MMP7 MMRN2 MMUT MORC2 MORF4L1 MOXD1 MPC2 MRC1 MRPL24 MRPS11 MRPS26 MRPS31 MS4A2 MSL2 MSMB MSMO1 MSRB1 MSS51 MT-CO1 MT-CO3 MTCH1 MTDH MTMR3 MTNR1A MTRF1 MTTP MTX2 MUC13 MX2 MYB MYBPH MYEF2 MYF6 MYH2 MYH4 MYH7 MYL6B MYLIP MYO5A MYO6 MYO7A MYOC MYOCD MYOG MYOT MYRIP NAB2 NABP2 NAGA NANOG NCALD NCEH1 NCF1 NCF2 NCKAP1L NCOA1 NCOA2 NCOA3 NCOR1 NCR1 NCR2 NDUFB9 NDUFS2 NEIL3 NEK2 NEK6 NELFCD NEMF NEO1 NES NEURL1 NFATC1 NFATC4 NFIC NFIL3 NFKB1 NFKBIL1 NGEF NGF NHERF2 NHLRC2 NHS NIN NIP7 NISCH NKAIN3 NKRF NLN NLRC5 NLRP2 NME2 NNAT NNMT NOD1 NOD2 NODAL NOS2 NOS3 NOTCH4 NOX1 NOX5 NPC1 NPEPL1 NPL NPR1 NPTN NPTX1 NPY2R NPY5R NR1D1 NR1H3 NR1I2 NR2F2 NR3C1 NR5A1 NRAP NRAS NRBF2 NRG3 NSDHL NSMAF NSMCE4A NT5DC1 NTAN1 NTF3 NTMT2 NTNG2 NTRK2 NTRK3 NUDT18 NUDT2 NUDT5 NUP188 NUP214 NUP43 NXF2B OAS2 OAT OAZ2 ODAM ODF1 OLA1 OLFML3 ONECUT1 OOEP OPN1SW OPRK1 OPRL1 OPRM1 OPTN OSBP2 OSBPL6 OTUD7B OXCT1 OXTR P2RY10 P2RY2 P4HA1 PABPC1 PAFAH1B1 PALM PALM2AKAP2 PAPPA PAQR7 PARD3B PARP6 PBX3 PC PCBD1 PCCB PCDH11X PCDH15 PCDH7 PCDH9 PCK2 PCOLCE2 PDE10A PDE3A PDE4A PDGFRB PDX1 PDXK PDZD8 PDZK1IP1 PEAK1 PEAR1 PER1 PEX2 PEX3 PEX6 PF4 PFDN6 PGD PGF PGLYRP2 PGM1 PGRMC1 PHACTR3 PHF1 PHF19 PHF6 PHGDH PHPT1 PHTF1 PHYH PHYHD1 PHYHIP PI16 PI4KA PIF1 PIGA PIGK PIGR PIK3AP1 PIK3C3 PIK3CG PIK3R5 PIP4P1 PKD2L1 PKIA PKIG PLA2G4B PLA2G7 PLAG1 PLAGL1 PLAT PLCD4 PLEKHA1 PLEKHA3 PLEKHD1 PLEKHG3 PLEKHH1 PLEKHO2 PLG PLIN1 PLIN2 PLIN5 PLK1 PLN PLOD2 PLPP4 PLS3 PMAIP1 PMCH PMEL PMEPA1 PMF1 PML PMVK PNISR PNOC PNP PNPLA2 POFUT4 POGZ POLG POLR1E POLR2B POLR2I POLR3D POLR3H PON2 PON3 POPDC2 POPDC3 POT1 POU1F1 POU2F1 POU3F3 POU3F4 PPARG PPBP PPIA PPIL2 PPIL6 PPP1R12A PPP1R14A PPP1R14B PPP2CA PPP2CB PPP2R1A PPP2R2B PPP2R5A PPP2R5B PPP2R5D PPP3CA PPP3CB PPT2 PRCC PRDM1 PRDX3 PRDX4 PRDX5 PRELID3B PRF1 PRIM2 PRKAA2 PRKACA PRKAG1 PRKAR1A PRKCA PRKCB PRKCI PRKG1 PRKN PRNP PROC PROP1 PROS1 PROX2 PRPF3 PRPF39 PRR14L PRR3 PRR5 PRRC2A PRRT1 PRTG PRXL2B PSEN2 PSIP1 PSMA4 PSMC1 PSMD1 PSMD10 PSME3 PSRC1 PSTPIP1 PTAFR PTBP1 PTBP3 PTCHD1 PTGER3 PTGES2 PTGFR PTGFRN PTGR1 PTGS1 PTH1R PTK7 PTPN11 PTPN6 PTPRA PTPRB PTPRE PTPRG PTPRR PUS1 PUS7L PWWP2B PYGL PYGM QDPR QPCT RAB32 RAB33A RAB3A RAB44 RABGAP1 RAD23B RAD51AP1 RAD54B RAD54L RAE1 RAG1 RAG2 RALGPS1 RAMP3 RAN RANBP1 RAP2A RARG RARS1 RB1 RBM15 RBM18 RBM19 RBM20 RBM8A RBP1 RBP4 RCBTB2 RCCD1 RCOR1 RCSD1 RDH12 RDX RENBP RET RFTN1 RFTN2 RGL2 RGMA RGN RGS2 RHBG RHOBTB1 RHOF RHOG RIC8B RIMBP3 RIMS2 RIN3 RNASE4 RNASE6 RNASEL RND3 RNF10 RNF111 RNF114 RNF185 RNF31 RNF39 RNF4 RNF5 ROMO1 ROR2 RORA RP1L1 RPL10A RPL23 RPL30 RPL32 RPL34 RPL6 RPL7L1 RPN1 RPN2 RPP21 RPS10 RPS15 RPS16 RPS23 RPS26 RPS6 RPS6KL1 RPSA RPTN RPUSD3 RRBP1 RREB1 RRM2B RRP12 RTL1 RTN2 RTP3 RUFY2 RUNX1T1 RUSC2 RWDD1 RWDD2A RXFP4 RXRA RXRB RXYLT1 RYR1 S100A12 S100A14 S1PR3 S1PR5 SALL2 SALL4 SAMD4A SAMD8 SARAF SART3 SAT2 SBNO1 SCAMP1 SCAMP2 SCAND3 SCAP SCARB1 SCARB2 SCD SCG2 SCG3 SCNN1A SCUBE3 SDC4 SDF2L1 SDHB SDS SEC14L2 SEC22C SEC23IP SEC24C SEC61A1 SEC61A2 SEC63 SEL1L SEL1L2 SELE SELENBP1 SELENON SELENOP SELENOW SELL SELP SELPLG SEMA3F SEMA3G SEMA4D SEMA6C SENP1 SERINC3 SERPINB10 SERPINB12 SERPINE1 SERPINE2 SERPINF1 SERPING1 SERPINH1 SETD5 SEZ6L SF3B1 SF3B4 SFI1 SFRP4 SFTPA1 SFTPC SFTPD SFXN1 SGCB SGMS1 SGSM1 SH2B3 SHC1 SHC3 SHPRH SIGLEC1 SIPA1L2 SIRPA SIRT1 SIRT2 SIRT3 SIRT5 SKI SKIC2 SLC10A1 SLC11A1 SLC11A2 SLC12A1 SLC12A4 SLC12A6 SLC15A1 SLC15A2 SLC16A1 SLC16A7 SLC16A9 SLC18A1 SLC18A2 SLC1A1 SLC22A23 SLC22A8 SLC23A3 SLC25A23 SLC25A5 SLC26A11 SLC26A3 SLC26A6 SLC27A1 SLC27A2 SLC27A3 SLC2A1 SLC2A11 SLC2A3 SLC2A4 SLC30A3 SLC30A5 SLC30A8 SLC30A9 SLC34A1 SLC35C1 SLC35G1 SLC39A1 SLC39A14 SLC39A4 SLC39A5 SLC3A1 SLC3A2 SLC41A2 SLC44A4 SLC45A2 SLC4A4 SLC5A1 SLC5A4 SLC6A17 SLC7A1 SLC7A7 SLC7A9 SLC9A1 SLC9A2 SLC9A4 SLCO2A1 SLITRK1 SMAP2 SMARCA4 SMARCC2 SMC3 SMC4 SMCP SMG5 SMN1 SMPD4 SMTN SNAI2 SNAPC3 SNCAIP SNCB SNRPA SNRPC SNRPD3 SNRPE SNRPF SNU13 SNX1 SNX14 SNX16 SNX21 SNX7 SOCS3 SOCS6 SOD1 SOD2 SORD SOS2 SOX10 SOX18 SP3 SPARCL1 SPDEF SPECC1L SPEF2 SPI1 SPOCK2 SPTA1 SPTAN1 SPTB SQOR SRM SRP54 SRPRB SRSF1 SRSF11 SRSF2 SRSF4 SRSF5 SSB SSTR1 SSTR2 SSTR5 ST3GAL1 ST3GAL3 ST3GAL4 ST6GALNAC2 ST7 STAB1 STAM2 STAR STAT4 STAT5A STAT5B STK16 STMN1 STN1 STOML1 STOX1 STRBP STS STX16 STXBP1 STXBP2 SUCLA2 SUCLG1 SUDS3 SUFU SULT1A1 SULT4A1 SUMO1 SUMO2 SUN5 SUPT16H SUV39H2 SV2A SYAP1 SYBU SYDE2 SYNCRIP SYNE2 TAB1 TAF2 TAF5 TAF5L TANGO2 TANK TAP1 TAS1R3 TBC1D10A TBC1D12 TBC1D2 TBK1 TBX18 TBX3 TBXAS1 TBXT TCAP TCEA1 TCEAL4 TCF19 TCF7L2 TCN1 TCN2 TCP1 TCTN1 TDP2 TDRD10 TDRD6 TDRD7 TEK TES TEX10 TF TFEB TFF2 TFIP11 TFRC TGFA TGFB1 TGFB2 TGFBR1 TGFBR2 TGFBR3 TGM7 TGS1 THBS1 THOC2 THOP1 TIAM1 TIMM23 TIMP1 TIMP4 TIPE2 TKT TLE3 TLL2 TLR1 TLR3 TLR4 TLR5 TLR6 TLR8 TLR9 TM6SF1 TM7SF3 TM9SF3 TMED3 TMEM106C TMEM151B TMEM184B TMEM59 TMEM63B TMOD3 TMPRSS2 TMSB10 TMSB4X TNC TNFRSF1A TNFRSF1B TNFRSF8 TNFSF12 TNKS2 TNNC2 TNNI2 TNP2 TNXB TOB1 TOR1A TPI1 TPM1 TPM3 TPM4 TPO TPT1 TRA2B TRAM2 TRIM10 TRIM26 TRIM35 TRIM38 TRIM40 TRIM42 TRIM59 TRIML1 TRIP11 TRMT11 TRMT2A TRPA1 TRPC4 TRPC5 TRPM3 TRPV6 TRUB2 TSC22D1 TSC22D2 TSC22D3 TSHB TSHR TSHZ2 TSPAN6 TSPO TSTD1 TTC13 TTC14 TTF1 TTF2 TTK TTL TTR TUBA1B TUBA3D TYK2 TYRP1 U2AF1 UBD UBE2C UBE2D2 UBE2L3 UBE2Q1 UBE2W UBE3B UBOX5 UCHL1 UCHL5 UCP3 UFC1 UGCG UIMC1 ULBP1 ULK1 UNC45A UNC45B UNC5B UPK1B URB2 USP18 USP30 USP40 USP45 USP7 VARS1 VAV2 VDAC2 VEGFA VIPR1 VLDLR VNN1 VNN2 VPS26B VPS37B VPS52 VPS72 VRK1 VSIG10 VWA2 VWF WDFY3 WDHD1 WDR11 WDR46 WDR47 WDR62 WDTC1 WNT10B WT1 XCR1 XIAP XIRP2 XPO1 YDJC YLPM1 ZAN ZAR1 ZBTB1 ZBTB10 ZBTB12 ZBTB22 ZC3H12B ZC3H14 ZFHX4 ZFP64 ZFYVE1 ZFYVE19 ZFYVE26 ZFYVE27 ZIC3 ZKSCAN4 ZNF142 ZNF217 ZNF25 ZNF268 ZNF318 ZNF322 ZNF407 ZNF451 ZNF462 ZNF518A ZNF605 ZNF644 ZNRF3 ZP3 ZP4 ZPBP ZSCAN23 ZSCAN9 ZUP1 ZXDC
Column: pone.0073032.s001.xls-1C-Unnamed_1
Caption: expressed (DE) probes compared to the tissue incised with HB (6,605 vs. 2,414 respectively; **table S1A–B**)  Porcine gene response following incision with energized devices. (XLS)  Click here for additional data file

Genes (982): A2ML1 ABCB7 ABCD2 ABCF1 ABHD5 ABLIM1 ACACA ACAN ACBD3 ACE ACKR1 ACOT8 ACP5 ACSL4 ACTB ACTC1 ACTR3 ACTR5 ADA2 ADAM15 ADAM17 ADAM2 ADAM28 ADAM29 ADAM8 ADAMTS1 ADAMTS20 ADAMTS7 ADCY10 ADCY4 ADD3 ADGRF5 ADIPOR2 ADORA3 ADRA1A ADRA2B ADRA2C ADRB2 AEBP1 AGER AGPAT1 AHCY AHSA1 AIF1 AIG1 AKR1E2 ALB ALDH18A1 ALDH2 ALG2 ALOX12 ALOX5 ALPK2 AMBN ANAPC5 ANGPTL4 ANK3 ANKRD34C ANKRD52 ANKS6 ANKZF1 ANXA11 AP4S1 APCS APEH APOB APOBEC3F APPL1 AR ARG1 ARG2 ARHGAP30 ARHGEF11 ARID4A ARNT2 ARPC1A ARPC2 ARPC3 ARRB2 ARRDC4 ART4 ASCC2 ASCC3 ASIP ATF4 ATP2A2 ATP5F1B ATP5MC1 ATP5MF ATP8B4 ATP9A ATRN AURKA AURKB B3GALNT1 B3GAT3 B3GNT5 BACH2 BAG6 BAMBI BAZ2A BCL9 BDKRB2 BECN1 BIRC5 BLM BMP1 BMP2 BMP6 BMS1 BPIFA3 BRCA1 BRPF3 BTG3 BTRC BZW1 C1QTNF3 CA1 CABIN1 CACNA2D1 CALCRL CAMK2D CAMK2G CAPN10 CAPN7 CAPZB CARMIL1 CASP1 CASR CATSPERB CAV1 CAV2 CCDC13 CCDC150 CCDC6 CCDC60 CCDC62 CCDC88C CCL2 CCL28 CCL5 CCN2 CCN6 CCNB2 CCND2 CCNK CCR1 CCT2 CCT3 CD163 CD163L1 CD180 CD34 CD3D CD3E CD3G CD47 CD55 CD81 CD84 CD86 CDC20 CDC25C CDC37 CDC45 CDCA3 CDH23 CDK1 CDK4 CDKN1B CDS2 CEP78 CERS3 CFAP43 CHDH CHFR CHRM2 CHTOP CIAO2A CKS1B CLEC5A CLIC1 CLIP1 CLK1 CLK2 CLN3 CLSTN2 CNBD1 CNOT7 CNTRL COG2 COL11A2 COL12A1 COL14A1 COL17A1 COL4A6 COL5A1 COL5A2 COL5A3 COL6A1 COL6A3 COL8A1 COPS2 COPS4 COPZ1 CORO1C COX17 CPEB3 CPT1A CRAT CREB1 CRISP1 CRISPLD1 CRYZL1 CSPG4 CSPP1 CST3 CST7 CSTF2T CTNNA3 CTSB CTSK CTSL CTTNBP2 CXCL14 CXCL8 CXCR4 CXCR6 CYBA CYP11A1 CYP19A1 CYP2R1 CYP51A1 CYP7A1 DBH DCLRE1A DCN DCPS DCT DDHD2 DDO DDX20 DDX39B DDX4 DDX55 DECR1 DEFB1 DENND4A DENND4B DEPTOR DGCR2 DHFR DHX32 DISC1 DKK3 DLL4 DMBT1 DNAJA4 DNAJC14 DNM1 DNMBP DNMT1 DRG1 DSCC1 DUOX2 DXO DYNC1H1 DYNLT4 DZIP1 EEA1 EEF1E1 EEF1G EGFR EGR1 EIF4A1 EIF4E ELOVL3 ENO2 ENPEP ENPP1 ENTPD4 EP300 EP400 EPAS1 ERBB4 ERMP1 ESD EXOSC3 F2 F2R F3 F5 F8 FAAH FABP5 FADD FANCI FASLG FASN FASTKD4 FBN1 FBXL4 FBXO21 FBXO43 FCN1 FCRLB FH FITM2 FKBP5 FKBPL FLAD1 FLT1 FMO1 FOLH1 FOLR2 FOS FOXL2 FOXN3 FOXO1 FRY FSCN3 FSHB FSHR FTH1 FTL FXYD3 FYN FZD3 FZR1 GADD45A GALNS GANAB GAS2L3 GAST GATA2 GATA3 GATAD2B GBA1 GDF11 GFAP GFOD1 GHR GLB1L GLRB GLRX GNA14 GNAQ GNAS GNE GNPAT GPAT4 GPI GPNMB GPR137B GPR161 GPR26 GPX4 GRAMD2A GRB10 GRB2 GRK5 GRN GSK3B GSN GTF3C3 GUCY2C H2AZ1 HAND1 HAS1 HAUS6 HBEGF HBS1L HEATR1 HEBP2 HELLS HHEX HK2 HMBS HMGB2 HMX3 HNF1B HNRNPAB HOPX HPCA HPRT1 HPS3 HPX HR HRH4 HSBP1 HSD17B4 HSP90AA1 HSP90B1 HSPA5 HSPH1 HTR2A HTR4 HTR7 HYAL2 HYAL3 IBSP ICAM1 ICAM2 IDE IFIT1 IFNAR1 IFNB1 IFT52 IGDCC3 IGF1R IGFBP1 IGFBP6 IGSF1 IL10 IL15 IL1A IL1RN IL4R IL6 ILF2 INPP5J INSIG2 INSRR INTS6 IPO5 IRF3 IRS1 ISM1 ITGA2B ITGA5 ITGAL ITGAM ITGAV ITGB6 IVD JAK1 JPT1 KAT6B KCNA10 KCNA5 KCNB2 KCNC2 KCNE2 KCNJ11 KCNMA1 KCNS3 KDM1A KDM5C KDM6A KEAP1 KHDRBS3 KIFC1 KIFC2 KIR2DL1 KISS1R KLF14 KLF3 KLF4 KLF6 KLF9 KLHDC2 KLKB1 KNDC1 KPNA3 KRT2 LAG3 LAMTOR2 LATS1 LDLR LHCGR LIMK2 LINGO1 LMO4 LPIN3 LRCH2 LRIF1 LRRC8A LRRK2 LSG1 LSM2 LTA4H LYSMD1 LYST LYZ LZTS1 M6PR MACO1 MADCAM1 MAGED1 MAGEL2 MAN2C1 MAOB MAPK1 MAPK14 MAPK6 MAPKAPK5 MAPKBP1 MAPRE1 MARCHF6 MAT1A MATN2 MBOAT1 MC2R MC4R MC5R MCF2 MCHR1 MCM3 MDC1 MDGA1 MDH2 MED27 MEF2B MELTF MEOX2 MEP1A MEST MFAP1 MICALL1 MID2 MKI67 MLXIP MME MMP11 MMP12 MMP14 MMP17 MORF4L1 MRC1 MRPL18 MRPL24 MRPS11 MRPS26 MS4A2 MT-CO1 MT-CO3 MTCH1 MTDH MTNR1A MTX2 MX2 MYBPH MYEF2 MYF6 MYH4 MYL6B MYLIP MYOC MYOCD MYOF MYRIP NAB2 NABP2 NCALD NCEH1 NCF2 NCOA1 NCOA2 NCOR1 NCR1 NDUFS2 NEK6 NELFCD NEO1 NES NEURL1 NFIC NFIL3 NFKBIA NGEF NHLRC2 NIN NISCH NLN NLRP2 NOD1 NOS3 NOTCH4 NOX1 NPL NPR1 NPTN NPTX1 NPY1R NR1I2 NR2F2 NR3C1 NR5A1 NRAS NRG3 NSDHL NSMAF NT5DC1 NTF3 NTMT2 NUDT5 NUP188 NUP214 OAZ2 ODAM ODF1 OGT OLA1 ONECUT1 OOEP OPN1SW OPRL1 OPRM1 OSTF1 OXTR P2RY10 PABPC1 PAFAH1B1 PARP6 PCDH15 PCOLCE2 PDE10A PDE4A PDX1 PDXK PEAK1 PEAR1 PER1 PEX6 PF4 PGM1 PGRMC1 PHF1 PHF19 PHF7 PHGDH PHYH PHYHIP PIP4P1 PKD2L1 PLA2G4B PLA2G7 PLAG1 PLAT PLAU PLEKHA1 PLEKHD1 PLEKHH1 PLEKHO2 PLIN2 PLIN5 PLK1 PLN PMEPA1 PMF1 PNISR PNLDC1 POGZ POLG POLL POLR2B POLR3D POT1 POU2F1 PPBP PPIA PPP2R5B PPP2R5D PPP3CA PRCC PRDX4 PRELID3B PREX2 PRIM2 PRKAR1A PROS1 PRPF39 PRR14L PRRT1 PRTG PSIP1 PSMA4 PSMA6 PSMC1 PSME3 PSRC1 PSTPIP1 PTBP1 PTEN PTGER3 PTPN6 PTPRB PTPRG PTPRR PUS7L PWWP2B RAB32 RAB33A RAD23B RAE1 RAG1 RAI2 RALY RAN RANBP1 RAP2A RARG RB1 RBM18 RBM20 RBM8A RBP1 RCBTB2 RDX RFTN1 RFTN2 RGMA RGS22 RHOBTB1 RHOF RIMS2 RIN3 RNASE4 RNASEL RNF10 RNF111 RNF185 RNF5 ROR2 RP1L1 RPL10A RPL12 RPL13A RPL31 RPL6 RPL7L1 RPS10 RPS16 RPS6 RPS6KL1 RPSA RPTN RREB1 RRM2B RRP12 RTL1 RUFY2 RUSC2 RWDD2A RXRA RXRB RXYLT1 RYR1 S100A12 S1PR3 S1PR5 SALL2 SAMD4A SAR1B SART3 SAT1 SAXO6 SBNO1 SCAP SCG2 SDF2L1 SDS SEC14L2 SEC22C SEL1L2 SELE SELENOW SELP SEMA3F SEMA6C SERINC3 SERINC4 SERPINB10 SERPINC1 SERPINE1 SERPINE2 SERPINF1 SETD5 SEZ6L SF3B1 SF3B4 SFRP4 SFTPA1 SFTPD SGCB SGMS1 SH2B3 SHC1 SHPRH SIPA1L2 SIRPA SLC10A1 SLC11A1 SLC11A2 SLC12A1 SLC15A2 SLC16A9 SLC1A1 SLC23A2 SLC26A6 SLC2A11 SLC30A8 SLC30A9 SLC34A1 SLC35C1 SLC35G1 SLC39A4 SLC3A2 SLC41A2 SLC44A4 SLC45A2 SLC4A4 SLC7A7 SLC7A9 SLITRK1 SMARCA4 SMARCC2 SMC4 SMCP SMG5 SMN1 SMPD4 SNAI2 SNAPC3 SNCAIP SNRPA SNRPA1 SNRPC SNRPD3 SNRPE SNRPF SNU13 SNX14 SNX21 SNX7 SOCS3 SOD2 SPARCL1 SPECC1L SPI1 SPOCK2 SQLE SQOR SRSF1 SRSF4 SRSF5 SSB SSTR1 STAM2 STAT5B STMN1 STRBP STS STX16 SUDS3 SULF2 SUN5 SUPV3L1 SYBU SYNE2 TAB1 TAF5 TAF5L TAP2 TBC1D10A TBC1D12 TBC1D2 TBX18 TBX3 TBXT TCAP TCEAL4 TCF19 TCF7L2 TCP1 TCP11 TDRD7 TECPR2 TEK TEX10 TF TFF2 TFIP11 TG TGFA TGFB2 TGS1 THOC2 THOP1 TIMM23 TIMP1 TIMP3 TIPE2 TLE3 TLK1 TLR1 TLR10 TLR2 TLR4 TLR6 TLR7 TLR8 TLR9 TM7SF3 TM9SF3 TMEM151B TMEM184B TMEM63B TMPRSS2 TMSB10 TNC TNF TNFRSF1A TNFRSF8 TNKS2 TNP2 TOMM20 TPM1 TPM4 TRA2B TRAF5 TREM1 TRIM10 TRIM31 TRIM42 TRIM59 TRMT11 TRMT2A TRPA1 TRPC4 TSC22D1 TSHZ2 TTBK1 TTC13 TUBGCP3 TYROBP TYRP1 UBD UBE2C UBE2D2 UBE2L3 UBE3B UCHL1 UCHL5 UIMC1 ULK1 UNC45A UNC45B UPK1B USP18 USP30 USP40 VARS1 VIL1 VPS37B VPS72 VWF WDFY3 WDR11 WDR46 WDR47 WNT10B XIAP YLPM1 ZAN ZAR1 ZBTB1 ZBTB12 ZC3H14 ZFP64 ZFYVE26 ZFYVE27 ZNF142 ZNF217 ZNF268 ZNF318 ZNF407 ZNF518A ZNF644 ZNF710 ZNRF3 ZXDC
Column: pone.0073032.s001.xls-1D-Unnamed_1

Paper: PMC3776814 (part 2 of 2)
